Paper: PMC3766266 (part 34 of 105)
Gene lists read by software from the paper's tables and supplementary files (Rummagene). Names were converted to human gene symbols, whatever the organism studied; row order is not kept.

Column: 1476-4598-12-70-S6.xlsx-c2_all_v3_1_symbols_7ARACNE_FAe-ALDOB
Genes (1542): A2ML1, ABAT, ABCC8, ABCD3, ABCE1, ABHD17C, ABHD3, ABHD5, ABHD6, ABI3BP, ABLIM1, ACADL, ACCSL, ACLY, ACOX1, ACP1, ACP5, ACRV1, ACSBG1, ACSL5, ACTN3, ACTR1B, ACTR3, ADA, ADAM23, ADAM32, ADAM9, ADAMDEC1, ADAMTS17, ADAMTS3, ADAMTSL2, ADAMTSL5, ADCK2, ADCY1, ADCY7, ADD1, ADH1C, ADH6, ADM, ADRA2A, ADRB2, ADSS2, AFAP1L1, AFF3, AFF4, AGMO, AGT, AGTRAP, AHCY, AHNAK2, AIMP2, AIP, AIPL1, AK7, AKIRIN2, AKR1B15, AKR1C2, AKT1, AKTIP, ALAS1, ALCAM, ALDH1A1, ALDH1A3, ALDH3A2, ALDOA, ALG8, ALK, ALKBH2, ALOX5, AMD1, ANAPC16, ANGPTL1, ANKRD28, ANKRD46, ANKRD55, ANKS1A, ANP32E, AP1M1, AP2A1, AP3D1, AP5M1, APCS, APEX2, APOL2, APOL3, AQP3, AQP8, AR, ARF1, ARF6, ARHGAP10, ARHGAP18, ARHGAP45, ARHGDIA, ARHGEF1, ARHGEF12, ARHGEF2, ARHGEF26, ARHGEF6, ARL4C, ARL6IP5, ARNT, ARPP19, ARSJ, ASB9, ASCL2, ASGR1, ASPH, ASS1, ASTN2, ATF1, ATP10D, ATP2B2, ATP5F1E, ATP5MC1, ATP5MG, ATP5PB, ATP6V0B, ATP6V1B1, ATP6V1C1, ATP6V1D, ATP6V1G2, ATP8A1, ATXN1, AURKA, AURKB, AZGP1, B3GALT4, B3GAT1, B3GNT7, B4GALNT2, B4GALT3, BAD, BATF, BAZ1A, BBLN, BBS7, BBX, BCKDHA, BCL2, BCL2A1, BCL2L1, BCL2L11, BDH2, BDNF, BHLHE23, BHLHE40, BICRAL, BID, BIK, BIRC2, BIRC3, BLM, BLNK, BLOC1S6, BMP8B, BNIP3, BNIP3L, BOLL, BRD2, BRD8, BRIP1, BRMS1, BRWD3, BTAF1, BTG1, BTN3A3, BUB1, BUB1B, BUD23, C14orf93, C1GALT1C1, C1R, C2CD4C, C2orf69, C4B, C4BPA, C5orf22, C6orf62, CACNG2, CAD, CALCA, CALM2, CALM3, CALR, CAMK2B, CAMKK2, CAMSAP2, CANT1, CANX, CAPN10, CAPN11, CAPRIN1, CAPZA1, CARD8, CASP1, CASQ1, CAV1, CBLC, CBLL1, CBR3, CBS, CBX3, CBX7, CCDC47, CCDC92, CCL2, CCL20, CCL22, CCL7, CCN1, CCN2, CCN4, CCN5, CCNA2, CCNB2, CCNC, CCNE2, CCNF, CCNG2, CCR1, CCR2, CCR5, CCRL2, CCT5, CCT8, CD1D, CD2, CD24, CD247, CD34, CD48, CD63, CD68, CD69, CD7, CD70, CD86, CD9, CD93, CD99, CDC20, CDC25A, CDC42, CDC6, CDC7, CDH1, CDH11, CDH13, CDH2, CDH3, CDK1, CDK11A, CDK12, CDKN1A, CDKN2C, CDS1, CEACAM6, CEBPG, CEBPZ, CENPN, CEP112, CEP120, CEP15, CEP295, CEP350, CEP55, CEP57, CERS4, CERS6, CES2, CFD, CFHR4, CFI, CFLAR, CGA, CHAD, CHCHD7, CHEK1, CHKA, CHMP2A, CHRM2, CHRM3, CHRNA3, CHST6, CHSY1, CIB2, CIDEC, CKAP4, CKS2, CLCF1, CLCN4, CLDN11, CLDN15, CLDN3, CLIC4, CLIP4, CLMN, CLN5, CLOCK, CLTC, CLU, CNOT3, COA1, COIL, COL10A1, COL11A1, COL1A1, COL1A2, COL24A1, COL3A1, COL4A2, COL4A5, COL5A1, COL5A2, COL6A3, COL7A1, COL9A3, COLGALT1, CORO1A, CORO2A, COX17, COX5A, COX6C, CPEB1, CPEB4, CPLX1, CPNE5, CPQ, CPSF2, CPSF3, CPT1A, CR1, CR2, CREB3, CREB5, CREBBP, CRHBP, CRHR1, CRIM1, CRP, CRY2, CRYAB, CSF2, CSF2RA, CSNK1G3, CSNK2A1, CSNK2A2, CSPG4, CSRNP3, CST4, CTRB1, CTSB, CTSC, CTSG, CTSH, CUL1, CUL4A, CX3CL1, CXADR, CXCL10, CXCL11, CXCL12, CXCL2, CXCL5, CXCR4, CYB5B, CYCS, CYLD, CYP24A1, CYP2A7, CYP2W1, CYRIA, CYSTM1, DAAM1, DAD1, DAG1, DAPK1, DBF4, DCP2, DCTD, DCXR, DDB2, DDIT4, DDIT4L, DDN, DDR2, DDX17, DDX42, DDX52, DECR2, DEDD, DEFA6, DEFB105A, DGCR6, DHCR7, DHFR, DHRS2, DHX33, DIDO1, DIS3, DKK1, DLGAP5, DLL1, DLL4, DLX4, DMTF1, DNAJC1, DNM2, DNM3, DNPH1, DNTT, DOCK2, DOK4, DPYSL3, DSCC1, DSP, DUSP1, DUSP5, DUSP6, DYM, DYNC1LI2, DYNC2I2, DYNLT1, E2F2, E2F7, E2F8, EBF1, EBP, ECH1, ECI1, ECM1, EDIL3, EEF1G, EEIG1, EFEMP1, EGF, EGLN1, EHMT2, EIF1, EIF3A, EIF3F, EIF3K, EIF4A1, EIF4G3, ELANE, ELF1, ELL, ELL2, ELOVL5, EMCN, EMILIN1, EMP2, EMSY, ENC1, ENDOG, ENO1, ENOPH1, ENPP2, EPB41, EPB41L3, EPHB1, EPO, ERBB2, ERCC5, ERG, ERG28, ERGIC1, ESD, ESPL1, ETHE1, ETS2, ETV1, ETV5, EVI2A, EVL, EXOC7, F11R, F13A1, F2RL1, F2RL2, F3, FABP4, FABP5, FAM13B, FAM3C, FANCC, FAR1, FASLG, FBP1, FBXL5, FBXO2, FBXO36, FBXO9, FDPS, FERMT2, FGF19, FGF6, FGFR2, FGFR3, FGG, FKTN, FLNB, FLNC, FLRT3, FMO1, FOS, FOSL1, FOXE3, FOXL1, FOXM1, FOXP1, FOXP4, FRZB, FST, FTO, FUBP1, FUT4, FXR1, FYB1, FZD7, FZD8, FZD9, G6PC1, G6PD, GAB1, GABPB1, GABRR2, GADD45A, GADD45B, GALK2, GALNT14, GALNT6, GAPDH, GART, GAS1, GATA3, GATA4, GATAD1, GATAD2A, GCGR, GCH1, GCNT1, GDAP1, GDF15, GDI2, GEMIN7, GFOD1, GGA3, GHR, GHSR, GIGYF1, GINS2, GIPC2, GJB1, GK, GLB1, GLDC, GLS, GLUD1, GMNN, GNA11, GNA12, GNA13, GNAQ, GNAS, GNB1, GNG11, GNG13, GNG2, GNG5, GNPAT, GNPNAT1, GNS, GOT1, GPAA1, GPAM, GPC1, GPC5, GPD2, GPER1, GPR171, GPR176, GPRIN3, GPX4, GRB10, GRHPR, GRM3, GRSF1, GSC, GSDME, GSE1, GSTM1, GSTM2, GSTZ1, GTF2H1, GYS1, H2AC6, H2AZ1, H2BC17, H2BC21, H2BC9, H3-3B, H3C15, H4C13, H4C2, HACD3, HACL2, HADHB, HAPLN1, HAPLN2, HBG2, HCLS1, HDAC1, HDAC11, HEXIM2, HGD, HGF, HGH1, HGS, HIF1AN, HIGD1A, HILPDA, HLA-A, HLA-DMB, HLA-DPA1, HLA-DQA1, HLA-DQB1, HLA-DRB1, HLA-E, HLA-F, HLF, HMGA1, HMGB1, HMGN2, HMMR, HMX1, HNMT, HNRNPA1, HNRNPM, HOGA1, HOPX, HOXB2, HOXB3, HOXC13, HOXD4, HPS5, HRAS, HRCT1, HSD17B1, HSD17B12, HSF2, HSP90AB1, HSPA12A, HSPA5, HSPB8, HSPD1, HSPE1, HTRA1, HTT, ID2, ID4, IDI1, IDO1, IDS, IER3, IFI27L2, IFI44, IFNA1, IFNA10, IFNA5, IFNA7, IFNA8, IFNAR1, IGF1, IGFBP3, IGFBP4, IGFBP7, IKZF1, IL17D, IL17RA, IL1R1, IL1RAP, IL23R, IL3, IL6, IL7R, ILF2, IMPDH2, ING1, INO80B, INSIG2, INSL3, IQGAP1, IQGAP2, IRAK1, IRF2, IRF2BP2, IRS2, ISG20, ISL1, ITCH, ITGA10, ITGA5, ITGAM, ITGB3BP, ITGB8, ITGBL1, ITIH3, ITM2C, ITPKA, ITPKB, ITPR3, ITPRID2, JADE1, JAGN1, JAK1, JAKMIP1, JARID2, JHY, JPH3, JUN, KBTBD2, KCNE4, KCNH3, KCNJ11, KCNK1, KCNK12, KCTD1, KCTD11, KDELR2, KDELR3, KDM4B, KIAA0513, KIAA1549L, KIF14, KIF18B, KIF22, KIF23, KIF2C, KIF5B, KIFC1, KIT, KITLG, KLF9, KLHDC8A, KLHDC9, KLHL15, KLRG1, KPNA4, KRAS, KRCC1, KRIT1, KRT16, KRT19, KRT2, KRT5, KRT8, KRT81, KY, LAMA2, LAMB1, LAMB4, LARS1, LASP1, LAT2, LCN2, LCP2, LDAF1, LDHA, LDLRAD4, LEF1, LEFTY2, LEPROT, LEPROTL1, LGALS3, LIG1, LIMA1, LIMCH1, LIME1, LIN37, LIPC, LIPT1, LMO2, LMOD1, LOXL2, LPAR6, LPO, LRG1, LRPAP1, LRPPRC, LRRC59, LSM1, LSM7, LST1, LTA, LYPD1, LYPD3, LYPLA1, LYVE1, LZTR1, MACROD2, MACROH2A1, MAFF, MAGED1, MALSU1, MAMDC2, MAN1A2, MAP1B, MAP2K1, MAP2K3, MAP2K4, MAP2K5, MAP3K1, MAP3K11, MAP3K12, MAP3K14, MAP3K7, MAPK11, MAPK3, MAPK6, MAPK9, MAPKAPK3, MAPRE3, MARCKS, MAT2A, MAX, MB, MBD1, MCHR1, MCM2, MCUB, MDH1, MECOM, MED14, MED15, MED22, MED4, MEF2A, MET, METTL26, MEX3C, MEX3D, MGST1, MGST3, MLST8, MLX, MLXIPL, MMP16, MMP19, MOB3B, MPPED2, MPV17, MREG, MRI1, MRPL13, MRPS18A, MS4A4A, MSH3, MSH5, MSI1, MSR1, MT-CO3, MTDH, MTF2, MTMR1, MTSS2, MTUS1, MUC1, MUC16, MVP, MX1, MXD4, MYBL1, MYC, MYCN, MYH14, MYH15, MYH6, MYL2, MYO10, MYO18A, MYO1E, MYO1G, MYO5C, NAA15, NAA25, NAA50, NACA, NAIP, NASP, NBR1, NCAM1, NCAPH, NCEH1, NCOA3, NDC80, NDN, NDST1, NDUFA8, NDUFB1, NDUFB6, NDUFS2, NDUFS3, NDUFS5, NDUFV1, NECAB1, NECTIN2, NEIL1, NEMF, NET1, NEUROG2, NFATC2, NFIB, NFIL3, NFKB1, NFKBIA, NFKBIZ, NGFR, NIBAN1, NID1, NID2, NIPSNAP3B, NME5, NME7, NMUR1, NOAZFP, NOL7, NOP10, NPHP3, NPL, NPM1, NPNT, NPPA, NPTX2, NPTXR, NQO1, NQO2, NR1H4, NR2F2, NR4A1, NRAS, NREP, NRG1, NRGN, NRIP1, NRXN2, NSF, NT5C2, NTF3, NTM, NUCB1, NUDT6, NUMA1, NUP107, NUP42, NUP50, NUP85, NUP88, NUSAP1, OAS2, OCEL1, OCLN, ODC1, OFD1, OLFM1, OLIG2, OPA1, OPLAH, OPN1MW, OR4X2, OR51F2, OR52I2, OR7G3, ORC5, OSMR, OTUD4, OXTR, P2RX4, P2RY14, PAICS, PAK3, PAK5, PALM3, PALS1, PARD3B, PARP1, PAX6, PAX8, PBX3, PCBP1, PCDH7, PCDHB11, PCDHGA1, PCLAF, PCNA, PCP4, PDCD1, PDCD10, PDCL, PDE1A, PDGFA, PDGFB, PDGFD, PDGFRA, PDK4, PDLIM5, PDPK1, PDXDC1, PDZRN3, PECAM1, PEDS1-UBE2V1, PEG10, PEG3, PERP, PEX26, PFN2, PGD, PGP, PHACTR1, PHKA1, PHKG1, PHLDA3, PIF1, PIK3C3, PIK3CA, PIK3CB, PIK3CD, PIK3CG, PIK3IP1, PIM2, PIP5K1C, PIPOX, PKP4, PLA2G12A, PLA2G2A, PLA2G2E, PLA2G4A, PLA2G4E, PLAAT3, PLAAT4, PLAC8, PLCB1, PLCB4, PLCD1, PLCL2, PLD3, PLEKHB2, PLEKHH2, PLK1, PLK2, PLK3, PLK4, PLPP3, PLS3, PLTP, PLXNC1, PMAIP1, PMP22, PNLIP, PNP, PODXL, POLE2, POLG, POLR2B, POLR2J, POLR3K, POU2AF1, POU3F2, POU5F1, PPARGC1B, PPIA, PPIB, PPIC, PPIE, PPIP5K1, PPP1CC, PPP1R10, PPP1R12A, PPP1R15A, PPP2CA, PPP2R2A, PPP2R5C, PPP2R5D, PPP3CA, PPP3CB, PPP3R1, PRDX6, PRELID3B, PRIM2, PRKAB1, PRKAB2, PRKACA, PRKAR2B, PRMT2, PRMT5, PROM1, PROS1, PRPF19, PRPF38B, PRR15L, PRRC1, PRRG4, PRX, PSEN1, PSMA2, PSMB10, PSMB2, PSMB4, PSMC2, PSMC5, PSMD1, PSMD2, PSMD4, PSMD5, PSMD6, PSMD9, PSME1, PSME4, PSMG1, PSTPIP1, PTBP3, PTEN, PTGS2, PTHLH, PTK7, PTN, PTPN14, PTPRN2, PURA, PUS1, PXDN, PYCR1, PYCR3, QPRT, RAB11A, RAB3GAP1, RAB4A, RABGAP1L, RABGGTB, RAC1, RAC2, RACGAP1, RAD51AP1, RAE1, RAF1, RALBP1, RALGPS2, RAN, RAP1GAP, RAPGEF3, RASA1, RASD1, RBBP4, RBFOX1, RBL1, RBM6, RBMS3, RBP1, RDH10, RDH11, RDH12, RDX, RECQL4, RET, RETNLB, REXO2, RGCC, RGL1, RGMA, RGS2, RGS4, RHCE, RHOG, RHOQ, RHPN2, RMND5B, RNASE1, RNASE7, RNF126, RNF13, RNF6, ROGDI, RPE, RPL12, RPL19, RPL27, RPL27A, RPL31, RPL32, RPL37A, RPL4, RPL7A, RPLP2, RPN2, RPRM, RPS10, RPS18, RPS27A, RPS28, RPS6, RPS6KA1, RRAGA, RRM1, RRM2, RSAD2, RSU1, RTN4R, RUFY3, S100A2, S100A4, S100A6, S100A9, S100P, SAA1, SAA4, SAMD4A, SAMD9, SBF1, SC5D, SCARB1, SCG5, SCRIB, SEC13, SECISBP2, SELPLG, SEMA3C, SEMA5A, SERAC1, SERPINA6, SERPINB2, SERPINC1, SERPINE2, SERPINH1, SF3A2, SF3B5, SFRP1, SFXN3, SGCB, SGIP1, SGO2, SGSM1, SH2B3, SH2D4A, SH3BGRL, SH3GL3, SHC1, SHC3, SHF, SHMT1, SIAH1, SIGIRR, SIGLEC1, SIGLEC5, SIK1, SIPA1L1, SIRT6, SIX4, SKIC8, SKP1, SLA, SLC16A7, SLC17A5, SLC1A4, SLC22A16, SLC22A3, SLC23A2, SLC24A5, SLC25A38, SLC27A2, SLC27A5, SLC2A3, SLC30A9, SLC37A4, SLC38A4, SLC39A14, SLC47A2, SLC4A2, SLC4A7, SLC5A3, SLC5A5, SLC6A4, SLC6A6, SLC7A11, SLIT3, SMAD1, SMAD3, SMARCA2, SMC4, SMO, SMOX, SMU1, SMYD3, SNAI2, SNED1, SNRPE, SNRPG, SOD2, SORBS2, SORL1, SOS2, SOSTDC1, SOX4, SPAG6, SPARC, SPHK1, SPINT2, SPIRE1, SPOCK1, SPON2, SPOUT1, SPP1, SPP2, SPRED1, SPRR1A, SPRY4, SPTAN1, SQSTM1, SRC, SRD5A1, SREK1IP1, SRGN, SRM, SRP72, SRPX2, SRSF1, SRSF3, SRSF5, SRSF7, SSB, SSPN, SSTR2, SSX2IP, ST14, ST6GAL1, ST8SIA4, STAR, STARD7, STAT1, STAT2, STBD1, STK17A, STK3, STOM, STRA6, STX16, SUCLG1, SULT1C2, SULT2B1, SYTL1, SYTL5, TAC1, TACC2, TACC3, TAF6L, TAL1, TANK, TAPBP, TARDBP, TARP, TAX1BP3, TBC1D8, TBC1D9, TBC1D9B, TBX20, TBX3, TCF12, TCF3, TCF4, TCF7, TCIM, TDO2, TENT5A, TERT, TFAP2C, TFAP2D, TFDP1, TFDP2, TFPI2, TGFA, TGFB1, TGFB2, TGFB3, TGFBI, TGFBR1, TGFBR3, TGM2, TH, THBS1, THOC6, THSD1, THUMPD3, TIMM17A, TIMM23, TJP2, TK2, TLR2, TM6SF2, TMED5, TMEM140, TMEM156, TMEM164, TMEM167A, TMEM234, TMEM268, TMEM39B, TMF1, TMSB15A, TMSB4X, TNC, TNF, TNFRSF14, TNFRSF25, TNFRSF4, TNFSF10, TNIP2, TNNI1, TNNI2, TNNT3, TNPO1, TOB1, TOM1L1, TOMM20, TOMM40, TOP2A, TOPBP1, TPBG, TPD52, TPD52L1, TPRKB, TRAF1, TRAF4, TRAF5, TRAF6, TRAM2, TRAPPC4, TRAPPC8, TRAPPC9, TRAT1, TRIM13, TRIM16, TRIM25, TRIM28, TRIM39, TRIM52, TRIM8, TRIO, TRMT11, TRPM4, TRPV4, TSACC, TSC2, TSHZ1, TSPAN17, TSPAN8, TTC3, TTF2, TTLL7, TUBG1, TUBGCP2, TULP4, TUSC2, TWF1, TXNIP, TXNRD1, TXNRD2, TYMS, TYROBP, UBA52, UBD, UBE2D2, UBE2H, UBE2N, UBE2S, UBQLN1, UBR4, UBR7, UCK2, UCP2, UGT1A9, ULBP1, UNC13B, UNC45B, UPF1, UQCRB, UQCRFS1, UQCRH, UROD, USP18, USP7, UTP3, UXT, VAV1, VAV3, VCAM1, VCAN, VDR, VEGFB, VGLL1, VIPR2, VRK2, VTN, WDHD1, WDR19, WDR37, WDR46, WDR7, WFDC2, WNT1, WNT7B, WSB2, WTAP, WWC1, XAGE3, XBP1, YARS1, YWHAG, YWHAZ, ZBTB18, ZBTB22, ZCCHC12, ZDHHC20, ZEB2, ZFP14, ZFP36L1, ZFR2, ZFYVE21, ZMAT3, ZMIZ1, ZMYM2, ZMYM5, ZNF185, ZNF250, ZNF416, ZNF438, ZNF519, ZNF532, ZNF587, ZNF595, ZNF654, ZNF770, ZZEF1

Column: 1476-4598-12-70-S6.xlsx-c2_all_v3_1_symbols_7ARACNE_FAe-G6PC2
Genes (1549): A2M, AAGAB, AARS1, ABCA1, ABCA6, ABCB4, ABCD1, ABCD4, ACAA2, ACD, ACE2, ACHE, ACLY, ACOT7, ACOT8, ACP3, ACSL1, ACSS2, ACTR2, ADA2, ADAM17, ADAM23, ADAM28, ADAMTS2, ADAP1, ADAR, ADCY3, ADCY9, ADD3, ADGRE1, ADGRG1, ADGRG5, ADGRG6, ADH7, ADIPOQ, ADM, ADORA3, ADRA2B, ADTRP, AEBP2, AGRN, AGTR1, AIF1, AIG1, AIMP2, AJUBA, AK4, AKAP12, AKAP8, AKR1C1, AKTIP, ALCAM, ALDH1A1, ALDH2, ALDH6A1, ALDOC, ALG12, ALMS1, ALS2CL, AMD1, AMPD2, ANAPC1, ANGEL1, ANGPTL2, ANKRD13B, ANKRD18A, ANKRD28, ANKRD9, ANXA1, ANXA3, ANXA9, AP2S1, APBB1, APBB1IP, APCDD1L, APEX1, APOA4, APOBEC3B, APOC1, APOC3, APOE, APOOL, AQP3, AQP4, ARCN1, ARF4, ARG1, ARHGEF26, ARHGEF7, ARID5B, ARL1, ARL4A, ARL6IP1, ARL6IP5, ARMCX3, ARMCX5, ARMCX6, ARRB2, ARSB, ASAP1, ASCC2, ASF1A, ASNS, ASTN1, ASXL1, ATF1, ATG5, ATL3, ATP11B, ATP2A1, ATP2A3, ATP2B1, ATP2B4, ATP5F1E, ATP5PO, ATP6AP1, ATP6V1A, ATP6V1B2, ATP6V1C1, ATP6V1E1, ATP8B3, ATRAID, ATRNL1, AURKA, AXIN2, B4GALT5, BACH2, BBX, BCAR3, BCAT1, BCAT2, BCL2A1, BCL2L13, BCLAF1, BHMT2, BIRC2, BLK, BMAL1, BMP15, BMP2, BMP4, BNIP3, BNIP3L, BRCA1, BST1, BTF3L4, BTG1, BTG2, BTG3, BUB1, BUB1B, C19orf12, C1QA, C1QC, C1QL1, C1S, C1orf210, C2, C3orf80, C4BPB, C5, C8B, CA14, CA2, CACNA2D2, CACNG2, CACYBP, CADM1, CALB1, CALCRL, CALD1, CAMK1D, CAMK2D, CAMKK2, CAMSAP2, CAMTA2, CAND1, CANT1, CAPRIN1, CARD11, CARM1, CASD1, CASP3, CASP4, CAT, CAV2, CBL, CBX1, CBX3, CBX7, CCDC141, CCDC71L, CCDC78, CCDC80, CCDC86, CCL20, CCL21, CCL26, CCNA1, CCND2, CCND3, CCNE1, CCNH, CCNI, CCNT1, CCR2, CD151, CD160, CD1B, CD24, CD3G, CD4, CD44, CD55, CD79B, CD81, CD8A, CDC25A, CDC37L1, CDC45, CDC50B, CDC7, CDCA5, CDH1, CDH24, CDK1, CDK18, CDK6, CDKL2, CDKL3, CDKN1C, CDS1, CDV3, CELSR3, CENPK, CEP15, CES1, CETN3, CFAP44, CFB, CFDP1, CFHR1, CFL1, CFLAR, CFP, CH25H, CHAF1A, CHD2, CHD8, CHDH, CHEK1, CHERP, CHST13, CHST15, CHUK, CIART, CITED2, CKAP5, CKMT2, CKS1B, CLDN19, CLDN7, CLDND1, CLEC3B, CLIC4, CLNS1A, CLSTN1, CLTB, CLU, CMPK2, CNN2, CNOT1, CNOT8, CNTN1, COBLL1, COL11A1, COL15A1, COL16A1, COL18A1, COL1A2, COL2A1, COL4A1, COL4A2, COL5A3, COL6A2, COL6A3, COPB2, COPG2, COPS5, COQ7, CORO1A, CORO7, COTL1, COX5B, COX7A2L, CP, CPA4, CPD, CPSF1, CPSF2, CRABP1, CRELD2, CREM, CRK, CSE1L, CSK, CSNK1A1, CSNK2A2, CSTF3, CTCF, CTNNA1, CTNNA2, CTNNB1, CTSA, CTSB, CTSS, CTSZ, CUL4B, CUX2, CXCL12, CXCL2, CXCL3, CXCL5, CXCL8, CYB5R2, CYBB, CYCS, CYP26B1, CYP2A13, CYP2C9, CYP3A4, CYP4F3, CYP4V2, CYP4X1, CYP51A1, CYTH1, CYTH2, CYTIP, DARS1, DBI, DCAF12L1, DCBLD2, DCLRE1A, DCTN1, DCTN3, DCX, DDAH1, DDIT4, DDOST, DDX21, DDX3Y, DEFB106A, DEK, DENND11, DENND1C, DENND4B, DGKG, DGKZ, DHCR24, DHCR7, DHFR, DHRS3, DHX58, DIAPH2, DLG3, DLGAP1, DLGAP5, DNAJA4, DNAJB2, DNAJB5, DNAJC22, DNASE1L1, DNASE1L3, DNM3, DNPH1, DOCK11, DOK2, DOP1A, DPYD, DRAM1, DRG2, DSC1, DSCC1, DTX1, DUSP1, DUSP4, DUSP6, E2F1, E2F2, E2F3, E2F4, EBI3, EBP, ECM1, EDA, EDN2, EFCAB14, EFCC1, EGF, EGFR, EGR2, EGR3, EIF3B, EIF3F, EIF4G1, EIF4G2, EIF5A, ELOA, ELOVL4, EMC1, EML4, EMP1, EN2, ENDOU, ENO3, ENPP5, ENTREP3, EPAS1, EPS8L1, ERC1, ERCC5, ERCC6L, ERFE, ERGIC3, ESR1, ETS2, ETV1, EVA1A, EXOG, EXT2, EYA2, EZH2, F2R, F5, FABP4, FABP5, FADS1, FAM107B, FAM114A1, FAM133B, FAM153A, FAM168B, FAM171A1, FAM174B, FAM3C, FAM53B, FAN1, FASN, FASTKD4, FAT1, FBLN1, FBN2, FBP1, FBXL2, FBXO17, FBXO32, FBXW11, FBXW7, FBXW8, FCGRT, FCMR, FERMT2, FGD6, FGF10, FGF21, FGF23, FGF9, FHL2, FHOD3, FKBP11, FKBP1A, FLAD1, FLT3, FMO2, FN1, FOLH1, FOS, FOSB, FOXM1, FOXP1, FOXP2, FRAS1, FRMD8, FSCN1, FSTL3, FTO, FUT1, FUT3, FXR1, FXYD3, FZD1, FZR1, G0S2, G3BP1, G6PC1, GABARAPL1, GABBR2, GAD1, GADD45B, GAK, GALNT11, GALNT15, GALNT5, GALNT6, GAPDH, GAPDHS, GAS6, GASK1B, GATA2, GATA3, GATA4, GATB, GCAT, GCH1, GDF15, GDI2, GET1, GFI1B, GFOD1, GFRA1, GFRA2, GGT7, GGTA1, GIT2, GJA1, GJB3, GK, GLCCI1, GLCE, GLG1, GLRA3, GLRX, GLS, GLT8D2, GLUL, GLYR1, GM2A, GMDS, GNA15, GNAI1, GNAS, GNB2, GNB5, GNG12, GNGT1, GNLY, GNPNAT1, GNPTAB, GNS, GON7, GOSR1, GP1BA, GP2, GPAT2, GPAT4, GPD1L, GPER1, GPM6B, GPR12, GPR161, GPR20, GPR39, GPR6, GPR83, GPRC5A, GPRC5C, GPS2, GRB10, GRB14, GREM1, GRHL1, GRIA1, GRIA3, GRIN2B, GRP, GRTP1, GSE1, GSTA4, GSTM5, GSTO1, GSTT1, GTF2E2, GTF2F2, GTF3A, GTSE1, GUCA2A, GUCY1A2, GUK1, GZMA, H1-0, H1-10, H2AC6, H2AX, H2AZ1, H2BC11, H2BC12L, H2BC17, H2BC21, H2BC9, H3-3A, H3C6, H4C1, H4C14, H4C5, HACD4, HAO1, HAPLN1, HAPLN3, HAS2, HBP1, HDAC9, HIP1R, HIRA, HLA-B, HLA-DMB, HLA-DPA1, HLA-DPB1, HLA-DQA2, HLA-DQB1, HLA-F, HLX, HMGA1, HMGB2, HMGCS1, HMMR, HMOX1, HNRNPA2B1, HNRNPAB, HOXA5, HOXB6, HRG, HS3ST3B1, HSD17B11, HSD17B6, HSP90AB1, HSP90B1, HSPA2, HSPA4, HSPA8, HSPB1, HTATSF1, HTR3A, ICA1L, ICAM1, ICAM2, ID2, IDE, IDH1, IDH2, IDI1, IER2, IFI6, IFIT5, IFITM1, IFNA10, IFNA14, IFNA4, IFT20, IFT43, IGF2, IGFBP3, IGFBP4, IGFBP6, IGFBP7, IL12A, IL18, IL18BP, IL18R1, IL20RB, IL21R, IL2RG, IL32, IL6, INHBB, INPP4B, INSL4, INSM1, INSYN1, INTS1, IQCK, IQCN, IRAK1, IRF4, IRF8, ITGA2, ITGA3, ITGA6, ITGB3, ITGB4, ITIH1, ITPR2, ITPRIPL2, IVNS1ABP, JAG1, JUN, JUNB, KANK2, KANK3, KAT6B, KAZN, KCND1, KCND2, KCNG4, KCNJ12, KCNN4, KCP, KCTD15, KDELR3, KDM4B, KHK, KIF12, KIF20B, KIF21B, KIF2A, KIF3B, KIF5B, KITLG, KLF11, KLF15, KLF4, KLF5, KLHL29, KLK5, KPNA1, KPNA2, KPNA3, KRAS, KRT17, KRT23, KRT6B, KRT8, KRT81, KRT86, KYNU, L3HYPDH, LAD1, LAMB1, LAMB2, LAPTM4A, LARP1, LAT, LAX1, LBP, LCN2, LDLR, LEP, LGALS1, LGALS3, LHPP, LIFR, LIG3, LIMA1, LIMCH1, LIMK2, LIPF, LIPH, LMAN1, LMAN2, LMNA, LMNB1, LMO2, LNPEP, LPAR4, LPCAT1, LPL, LRCH4, LRR1, LRRC31, LRRC71, LRRC73, LSM14A, LSM5, LSS, LTA4H, LTB, LTBP1, LTBP2, LTN1, LY6D, LY6G5C, LY6K, LYAR, LYST, M6PR, MACIR, MAD2L1, MAFB, MAFF, MAFG, MAGED1, MAK, MAK16, MAL, MALL, MAP1LC3A, MAP1LC3B, MAP2K6, MAP3K10, MAP3K12, MAPK13, MAPK14, MAPK3, MAPKAPK2, MAPT, MARCHF2, MARCKS, MARK3, MARVELD1, MASP1, MAST4, MATCAP2, MC5R, MCM10, MCM5, MCM6, MCU, MDFIC, MDM2, ME2, MEAK7, MED21, MEDAG, MEF2C, MEIS1, MERTK, MEST, MET, MGLL, MGP, MKI67, MKLN1, MLF2, MME, MMP10, MMP12, MMP15, MMP17, MN1, MNX1, MOB1A, MOB3C, MORC3, MORN2, MOSPD3, MPG, MPIG6B, MRAS, MRPL14, MRPL15, MRPL35, MRPL51, MRPS18B, MRPS30, MSLN, MT1A, MT1E, MT1X, MTAP, MTMR14, MTOR, MTREX, MTURN, MUC13, MVD, MYB, MYBL2, MYCBP, MYCBP2, MYCT1, MYF6, MYH7, MYH9, MYL10, MYL9, MYLK, MYO5A, MZF1, NAAA, NAE1, NAGLU, NAIP, NBEAL2, NCBP1, NCBP2, NCK2, NCOA3, NCOA6, NDRG1, NDST1, NDUFA2, NDUFA9, NDUFAB1, NDUFAF6, NDUFB7, NDUFS3, NDUFS6, NDUFS8, NECTIN1, NEDD4L, NEGR1, NEK6, NELFA, NELL2, NETO2, NFIL3, NFKB1, NFKB2, NFKBIZ, NGF, NGFR, NHERF1, NHERF4, NICOL1, NIPAL2, NKAIN1, NKAIN4, NLGN4Y, NME4, NNAT, NNMT, NOAZFP, NOB1, NOD1, NOD2, NODAL, NOL11, NOS3, NPEPPS, NPR2, NPRL3, NR1H3, NR2F2, NR3C1, NR4A1, NRIP3, NRP2, NSD2, NSF, NT5DC2, NUDT1, NUMB, NUP107, NUP153, NUP62, OAS3, OBSCN, ODR4, OGFR, OIP5, OLFM3, OR10A2, OR2B11, OR4B1, OR51E1, OR52R1, OR7C1, ORC1, ORM1, ORMDL1, ORMDL2, OSBPL2, OSBPL3, OXTR, P2RX1, P2RX2, P2RX5, P2RX6, P4HA1, PA2G4, PACSIN1, PACSIN2, PADI3, PAFAH1B1, PAICS, PALMD, PAM16, PAPOLA, PARD3B, PARD6A, PARD6B, PARP1, PAWR, PBK, PBX1, PCBP2, PCCA, PCCB, PCDH20, PCK2, PCLAF, PCMT1, PCNA, PCYT2, PDCD10, PDCD5, PDE1B, PDE3A, PDE7B, PDE8A, PDGFD, PDGFRA, PDIA3, PDLIM7, PDS5B, PDZRN4, PEBP1, PEG10, PELI1, PER3, PERP, PEX3, PFDN4, PFKL, PFKP, PFN1, PGK1, PGM1, PGR, PHACTR2, PHC2, PHF20L1, PHLDA1, PHLDA2, PHPT1, PHYH, PIAS2, PIK3AP1, PIK3CA, PIK3CB, PIK3CG, PIK3R1, PIK3R2, PIK3R3, PIK3R6, PIP5K1B, PIPOX, PITPNA, PJA2, PKNOX1, PLAAT4, PLAC8, PLAGL1, PLAT, PLAUR, PLCB2, PLCB3, PLCG1, PLCG2, PLEKHG6, PLG, PLIN2, PLK2, PLK3, PLXDC2, PLXNA1, PMM1, POLE, POLK, POLR2C, POLR2K, POLR3D, POP5, POU2F1, POU3F4, POU6F1, PPARG, PPHLN1, PPIH, PPM1A, PPM1J, PPM1K, PPP1R7, PPP2R1A, PPP2R5C, PPP2R5D, PPP3R1, PRIM1, PRKACB, PRKAG1, PRKCA, PRKCB, PRKCE, PRKDC, PRKG2, PRODH, PROS1, PRPF40A, PRRX1, PSEN2, PSMA1, PSMB1, PSMB3, PSMB5, PSMC1, PSMC3, PSMC6, PSMD10, PSMD2, PSMD3, PSMD5, PSMD6, PSMD7, PSMD9, PSMG4, PTEN, PTGIR, PTGS2, PTH1R, PTMA, PTP4A3, PTPN1, PTPN11, PTPN2, PTPN3, PTPRE, PTPRT, PUS1, QNG1, QPRT, RAB2A, RABGGTA, RAC2, RAD21, RAD51AP1, RAD52, RAD54B, RAD54L, RALGDS, RANBP1, RANBP2, RANBP3, RAP1B, RAP1GAP, RARRES2, RASGRP4, RASSF3, RBBP6, RBBP8, RBIS, RBM15, RBP4, RCL1, RCSD1, RDH5, RDX, REEP5, REG3A, RELA, RELL1, RERE, RETREG2, RFC2, RFC5, RFLNA, RFXAP, RGCC, RGS13, RGS19, RGS2, RGS4, RHCG, RHEB, RHOB, RHOBTB3, RHOF, RHOQ, RIBC2, RIC1, RIC8A, RIN2, RIOK3, RIOX2, RLIG1, RMI1, RMND5B, RNF13, RNF138, RNF181, RPL12, RPL17, RPL18, RPL21, RPL28, RPL3, RPL30, RPL35, RPL37, RPL37A, RPL38, RPL5, RPS10, RPS19, RPS6KA1, RPS6KA2, RPS6KA3, RRM1, RRM2B, RSL1D1, S100A10, S100A12, S100A13, S100A2, S100A5, S100A8, SAA1, SAFB, SAFB2, SAP30, SARAF, SBK1, SCFD1, SCN4A, SCN5A, SCNN1A, SCOC, SCRG1, SDC4, SEC14L1, SELENBP1, SELPLG, SEMA3C, SEMA5A, SEMA6D, SEPHS1, SEPTIN9, SERBP1, SERPINB5, SERPINE2, SERTAD1, SET, SETBP1, SEZ6L2, SFN, SFRP4, SFXN2, SGCD, SGCG, SGK1, SGK2, SGK3, SGO1, SGPP1, SH3BGRL, SH3BP5, SHC1, SHISA6, SHROOM3, SIGLEC15, SIK1, SIRPA, SIRPG, SIRT1, SKAP2, SKOR1, SKP2, SLC12A6, SLC13A2, SLC15A3, SLC16A4, SLC17A8, SLC19A2, SLC20A1, SLC24A3, SLC25A1, SLC25A12, SLC25A31, SLC25A37, SLC29A1, SLC2A3, SLC33A1, SLC35G1, SLC3A2, SLC44A3, SLC44A5, SLC47A1, SLC6A15, SLC6A6, SLC6A7, SLC6A8, SLC71A1, SLCO3A1, SLF2, SLIT2, SLITRK3, SLN, SMAD4, SMAD7, SMARCA2, SMC1A, SMC2, SMO, SNAI2, SNAP25, SNED1, SNRNP40, SNRPB2, SNW1, SNX1, SNX9, SOCS2, SOCS6, SOD1, SOD3, SORBS2, SORCS3, SORL1, SOX2, SOX4, SP2, SPAG4, SPATA13, SPATS2L, SPCS2, SPCS3, SPDEF, SPHK1, SPIC, SPON2, SPOP, SRC, SRSF1, SRSF10, SRSF6, SS18, SSBP2, SSR1, SSTR2, ST14, ST8SIA2, STAM, STAR, STAT1, STAT2, STAT3, STAT6, STC1, STC2, STEAP3, STOX2, STX12, STX18, STX1A, SUCLG1, SUFU, SULF2, SULT2A1, SUMF1, SUZ12, SYAP1, SYCP1, TACC1, TACSTD2, TAF9, TAGLN3, TANC1, TBC1D9B, TBL1Y, TBPL1, TBXA2R, TBXAS1, TCEA1, TCF3, TCF7L2, TCOF1, TCP1, TDG, TEK, TENM4, TENT5C, TERF1, TES, TESC, TEX11, TEX12, TFDP2, TFE3, TFF3, TFRC, TGFB1, TGFB1I1, TGFBI, TGFBR1, TGM4, THBD, THBS1, THBS2, THEMIS, THEMIS2, THSD4, THY1, TIGD2, TIMP2, TINCR, TJP1, TJP3, TLE3, TLE5, TM4SF4, TMC6, TMED9, TMEM160, TMEM229B, TMEM243, TMEM263, TMEM43, TMOD3, TMPRSS2, TMPRSS6, TNC, TNFAIP2, TNFAIP3, TNFRSF13C, TNFRSF17, TNFRSF1A, TNFRSF1B, TNFRSF21, TNFSF10, TNFSF11, TNFSF15, TNNI3, TNR, TNXB, TOMM70, TOP2A, TOPBP1, TOR2A, TP53, TPX2, TRADD, TRAF1, TRAF6, TRAPPC13, TRAPPC14, TRIB1, TRIM14, TRIM21, TRIM68, TRPC5, TRPV2, TRPV6, TRUB1, TSC22D1, TSC22D2, TSC22D3, TSHZ2, TSKU, TSPAN31, TSPAN4, TSPAN7, TSPYL2, TTC27, TTC9, TUBA1A, TUBB6, TUBGCP6, TWF2, TWIST1, TXN, TYROBP, UBA1, UBA52, UBAP1, UBD, UBE2D1, UBE2D2, UBE2G2, UBE2L6, UBE2S, UBE4A, UBL4A, UBXN7, UCHL1, UCHL5, UCK1, UGT2A1, UNC119B, UPK1A, UPK1B, UQCRFS1, UQCRH, USF2, USH1G, USP16, USP47, USP53, USP8, UTP11, UVRAG, VAMP7, VAT1, VAV3, VEGFA, VHL, VIM, VKORC1L1, VLDLR, VPREB1, VPS13B, VPS37A, VPS39, VPS54, VRK1, VWA5A, WASL, WDR33, WDR48, WIPF1, WIZ, WNT1, WNT10A, WNT11, WNT5B, XBP1, XCL1, XPA, XRCC2, XRCC6, YAP1, YME1L1, YPEL2, YWHAB, YWHAE, YWHAG, YWHAH, YY1, ZCCHC24, ZFAND5, ZFHX3, ZFP36L1, ZFP41, ZMAT2, ZNF135, ZNF18, ZNF222, ZNF236, ZNF282, ZNF33A, ZNF367, ZNF394, ZNF518A, ZNF578, ZNF593, ZNF610, ZNF622, ZNF641, ZNF667, ZNHIT3, ZRANB3, ZUP1
